Source: Rummagene, which extracts columns of genes from supplementary tables. Genes are given as human symbols even where the study used another organism, and not in the table's order.

Genes (7): AGT, ALK, CD36, IL15, LTBP1, RXRA, SCN7A
Column: v1.xml-Table_2-Gene

Genes (10): ADD2, ALK, CAPN13, CD36, CHEK2, IL15, LTBP1, OTOF, RASGRP3, SRD5A2
Column: v1.xml-Table_3-Gene

Paper: PMC3005771
